Gene lists read by software from the paper's tables and supplementary files (Rummagene). Names were converted to human gene symbols, whatever the organism studied; row order is not kept.

Genes (10): ATP5PF, F10, F11, F12, F2, F3, F5, F7, F8, F9
Column: ijn-12-3881.nxml--Formulation_code
Caption: Box–Behnken design for the study of three experimental factors in coded and actual levels with experimental resultsX1F1F2F3F4F5F6F7F8F9F10F11F12F13F14F15

Paper: PMC5446972
